Paper: PMC7059766
Gene lists read by software from the paper's tables and supplementary files (Rummagene). Names were converted to human gene symbols, whatever the organism studied; row order is not kept.

Column: Table_1.xlsx-Gene_Panel_Genelist-38_hotspots_gene_panel
Caption: were used for hybridization capture. All cfDNA libraries utilized a 38-hotspot gene panel ( **Supplementary File**)  Click here for additional data file
Genes (10): AKT1, CDA, CYP2C9, CYP2D6, BRCA1, CYP2C19, CYP3A4, BRCA2, ALK, BRAF

Column: Table_1.xlsx-Gene_Panel_Genelist-Unnamed_1
Caption: were used for hybridization capture. All cfDNA libraries utilized a 38-hotspot gene panel ( **Supplementary File**)  Click here for additional data file
Genes (10): FGFR2, HRAS, GSTP1, ERCC1, FGFR1, DHFR, DPYD, ERCC2, ERBB2, EGFR

Column: Table_1.xlsx-Gene_Panel_Genelist-Unnamed_2
Caption: were used for hybridization capture. All cfDNA libraries utilized a 38-hotspot gene panel ( **Supplementary File**)  Click here for additional data file
Genes (10): NOTCH1, MTHFR, KRAS, PDGFRA, KIT, MET, NQO1, NRAS, IDH2, IDH1

Column: Table_1.xlsx-Gene_Panel_Genelist-Unnamed_3
Caption: were used for hybridization capture. All cfDNA libraries utilized a 38-hotspot gene panel ( **Supplementary File**)  Click here for additional data file
Genes (8): SMAD4, TYMS, RET, PIK3CA, XRCC1, RRM1, UGT1A1, ROS1
